Paper: PMC11421797
Gene lists read by software from the paper's tables and supplementary files (Rummagene). Names were converted to human gene symbols, whatever the organism studied; row order is not kept.

Column: ppat.1012535.s009.xlsx-protein-Gene
Genes (238): POLR2M TRIM32 PPP1R13B CYB5A TOR1AIP1 NAA50 GRWD1 CDK2 RNF126 TRIQK UFD1 NUP58 STX8 POM121 COXFA4 MYEF2 TAF13 TIMM50 NUDT19 CKS1B PAIP2 ATAD3A DUSP9 CHCHD3 FAF2 MIEF1 LACTB2 MBLAC2 DIPK2A PPP6R1 RAB11B NXT1 AUP1 CHCHD6 MXRA7 STX3 UQCRB RBBP6 MMP24OS DNAJC19 RAB18 SIMC1 REPS1 DPM1 TAF10 ADGRL2 RAB6D BRAT1 PGRMC2 GNPAT PDCD2 CETN3 EHHADH RABIF STX4 SLC25A1 GOSR2 MOGS COX5A CDK5 PRMT5 MLF2 TADA3 ACOT8 MAGED2 BOD1 CTSC IGF2R THTPA MNAT1 CHCHD4 SPC25 USP9X UBE2J1 DDA1 TYSND1 CREBBP UQCC2 L2HGDH SRR MEA1 LYPLA1 RBFOX2 IKBIP STX10 SNAPIN SRPRA POLR3K PON2 BAG2 ACBD3 PEX5 CEP20 GNAI2 PPP6C RAB24 RTF1 CETN2 DCC ACAD11 CXADR CBX3 MLF1 RBX1 PPFIA1 KLHL26 KIF14 SLC25A22 UBE2G2 EBAG9 TIMM10 SELENOF CYC1 LAMTOR1 MOCS3 NDUFAF3 HIGD1A PTGES2 HMOX2 SELENOK EMD FADD HINT3 CLU MTX1 BUD31 RNF5 MBD3 MED9 CIAO2B PML OCIAD1 PECR PPT1 SLC27A4 UBXN1 GSTK1 ACOX1 LPCAT1 DHRS7B SAP30 LAMTOR5 PAFAH2 TMEM165 MZT2A AGPS PAM16 MED7 CHP1 TIMM23B ECI2 MBIP TMEM263 POLR2L GET4 IMP3 MMS19 FXYD6 CDKN2C TRIM59 NDUFA8 HSD17B4 UBR5 EIF4E2 FECH RTL8C DNAJA3 TELO2 HACL2 SQSTM1 PTGR3 VASP SCP2 HYPK PRXL2A RAB2B PGRMC1 CDKN1B BAG6 DHRS4 MAGED1 TMEM201 FAM241B TIMM13 SDC3 POLR2J CDK6 TRIAP1 RBM6 H1-2 SLC25A10 MSI2 CPT2 BCL2L13 SKP1 TACC3 MED8 CDC42EP1 CUTA FAM162A DUSP11 AMFR PISD PNMA1 NUDT12 CREBZF SNX5 CKS2 MDN1 CCT6B TECR POLE4 DMAP1 MRFAP1 DNAJB6 CDKN2A COMMD9 MED27 PELO TOMM6 VPS25 LONP2 ICMT TIMM8B DNAJB2 ING3 VPS37B HDGFL2 DHFR AAMP FOXO3B CADM1 RAD51C PTPMT1 NUP54 SPC24 UBL4A BTAF1

Column: ppat.1012535.s009.xlsx-protein-Protein_group_gene
Genes (10): RAB6C EP300 TIMM23 CETN1 SLC25A18 MZT2B PPFIA3 FOXO3 CDKN2B USP9Y

Column: ppat.1012535.s009.xlsx-peptide-Gene
Genes (241): HSD17B4 CYC1 GET4 MED27 SRPRA RAB2B NUDT19 MBD3 TRIM32 LAMTOR5 MLF1 NDUFA8 EMD MED9 MLF2 STX4 UBL4A MOCS3 RABIF PGRMC2 SNX5 DHRS7B AAMP CPT2 MIEF1 EBAG9 CUTA TOR1AIP1 AGPS CKS2 MSI2 CIAO2B PNMA1 STX8 MDN1 HMOX2 COX5A PON2 KLHL26 NXT1 PDCD2 TAF10 CYB5A SNAPIN ACOX1 MAGED2 PISD RTL8C TIMM23B FOXO3B IMP3 POLR3K TOMM6 POLR2L TIMM10 RAB11A SCP2 TMEM165 SDC3 TMEM263 CCT6B SIMC1 GSTK1 MRPS2 POLE4 ING3 AMFR ECI2 PTGES2 NAA50 BOD1 SKP1 IGF2R CDC42EP1 CDK5 FBLL1 PAIP2 RNF126 UBE2G2 TACC3 DCC CDKN1B MMP24OS THTPA CHCHD6 SPC25 MBLAC2 PPP6R1 SELENOF ICMT FAM241B HYPK CEP20 PPP1R13B PPT1 LAMTOR1 FAM162A DDA1 UBR5 CDKN2A CREBZF OCIAD1 SLC27A4 POLR2J CHP1 RAB6D H1-2 TRIM59 PTGR3 CREBBP RBBP6 SRR STX3 AUP1 DIPK2A RBM6 VASP MYEF2 GNPAT DNAJB2 SPC24 PAFAH2 DMAP1 MNAT1 ATAD3A NDUFAF3 GRWD1 ADGRL2 SAP30 MED7 BRAT1 SELENOK TMEM201 MTX1 RBX1 TRIQK BUD31 DUSP11 MEA1 POLR2M CTSC PECR CHCHD3 USP9X SLC25A1 RAB24 RBFOX2 SLC25A10 CHCHD4 LPCAT1 COMMD9 EIF4E2 NUP54 FECH FADD UBXN1 CETN2 DNAJA3 REPS1 UQCC2 BTAF1 TAF13 TRIAP1 LACTB2 HIGD1A UFD1 LYPLA1 SLC25A22 TELO2 CXADR CDK6 GNAI2 MOGS VPS37B BAG2 RNF5 MZT2A DHRS4 DUSP9 PPFIA1 LONP2 PML TYSND1 MRFAP1 TECR PPP6C MMS19 MBIP DNAJB6 RAB11B CADM1 MAGED1 PELO ACAD11 CBX3 UBE2J1 BCL2L13 CETN3 EHHADH HINT3 ACOT8 TIMM50 GOSR2 UQCRB ACBD3 CDK2 DPM1 VPS25 PEX5 IKBIP RAD51C STX10 SQSTM1 PTPMT1 PGRMC1 HACL2 MED8 CDKN2C RAB18 PRXL2A DNAJC19 TIMM8B FXYD6 CKS1B RTF1 L2HGDH HDGFL2 KIF14 POM121 COXFA4 BAG6 TADA3 TIMM13 PRMT5 MXRA7 DHFR NUDT12 CLU FAF2 PAM16 NUP58

Column: ppat.1012535.s010.xlsx-protein-Gene
Genes (77): KRT9 CAND1 KRT10 TCP1 ALDH18A1 RHBDD2 EEF1E1 CDK1 RPS4X PVALB PRKDC NPM1 POLD3 CDK2 HSDL2 CHCHD3 CCT3 AIFM1 LBR SLC16A1 RPS2 EMD SSR3 MYBBP1A PCBP2 RACK1 HSD17B12 SLC25A1 LMNB1 PPP2CA CTPS1 HRNR NSUN2 NUP205 HACD2 DHRS7B EIF4A1 IPO5 SERPINH1 NUP93 ARF4 FARSA H1-2 KRT18 IPO7 GCN1 AGPS PCNA BAG2 HM13 KRT1 CSE1L COL1A1 HMGN3 CAD EPRS1 RFC5 TMEM201 HSPA5 TIMM50 DDOST CALM1 TUFM RHEB VDAC3 NONO MTHFD1 PELO ATP2A2 SLC25A11 MCM4 TEX14 GART PRDX1 FASN MCM7 PRMT5

Column: ppat.1012535.s011.xlsx-Sheet1-Gene
Genes (12): EMD TMEM201 H1-2 PELO CDK2 DHRS7B TIMM50 SLC25A1 CHCHD3 AGPS BAG2 PRMT5
